Gene lists read by software from the paper's tables and supplementary files (Rummagene). Names were converted to human gene symbols, whatever the organism studied; row order is not kept.

Genes (18): PECAM1 CD9 CTSD EMP1 PTPRC CD68 CD163 CSF1R C4B ADAM10 ATG12 BAG3 CLEC7A ATG5 BACE1 APOE CD40 ENTPD1
Column: ALZ-20-783-s003.docx-0-1

Paper: PMC10916977
